Source: Rummagene, which extracts columns of genes from supplementary tables. Genes are given as human symbols even where the study used another organism, and not in the table's order.

Genes (23): POR, GATM, MAP2K1, RSAD2, MTHFD2, LRRC10, PPM1K, OGDHL, HMGCS2, SNCA, MX1, STAT3, MAPK10, ABCG2, TMEM71, SPHKAP, MYOC, CRYM, TXNRD1, ARG2, XAF1, IFIT3, CHDH
Column: 12967_2022_3605_MOESM4_ESM.csv--x
Caption: obtained by crossover, and the Venn diagram is shown in Fig. 3A (Additional file **4**)  Additional file 4: Table S4. Venn diagram dataset

Paper: PMC9450345
